Paper: PMC8707785
Gene lists read by software from the paper's tables and supplementary files (Rummagene). Names were converted to human gene symbols, whatever the organism studied; row order is not kept.

Column: molecules-26-07461.nxml--PRR
Caption: Ten model innate immune response modulating impurities (IIRMIs) were tested at four concentrations (**Table 5**)  Innate Immune Response Modulating Impurities used in the present study. IIRMIs and their final concentrations tested in vitro are summarized. LPS = lipopolysaccharide; CLO = thiazoloquinolone derivative; MDP = muramyldipeptide; ODN = oligo deoxyribonucleotide; LMW = low molecular weight; HMW = high molecular weight; FSL = Pam2CGDPKHPKSF, a synthetic lipopeptide derived from Mycoplasma salivariumTLR5TLR2/TLR6TLR9TLR3TLR2/Dectin 1TLR8NOD2TLR4
Genes (6): TLR5, TLR3, TLR9, NOD2, TLR4, TLR8
